Paper: PMC11382023
Gene lists read by software from the paper's tables and supplementary files (Rummagene). Names were converted to human gene symbols, whatever the organism studied; row order is not kept.

Column: main.nxml-Table_2-Genes; main.nxml-Table_3-Target
Genes (10): MTOR, AKT1, TP53, ESR1, PTGS2, JUN, TGFB1, BCL2, CASP3, SRC
